Paper: PMC6849233
Source: Rummagene, which extracts columns of genes from supplementary tables. Genes are given as human symbols even where the study used another organism, and not in the table's order.

Column: 12859_2019_3162_MOESM9_ESM.xlsx-p-value_data-Unnamed_11
Caption: again the selection of this tool in Stage 3 (information included in Additional file **9**)  Additional file 9 Quantitative validation by significance analysis of DAVID search against other phenotype-oriented resources. We searched the nine relevant genes resulted from the workflow in PheGenI [56], ToppGene [57] and g:Profiler [58]. We quantitatively evaluated this search selecting those terms with a significance less than 0.05 using Benjamini-Hochberg FDR statistic. We obtained a minor result in DAVID search (OMIM search did not offer the phenotypes p-values, unlike GAP DISEASE database). Even so, results are useful to develop a quantitative comparison between semiautomatic platforms and bibliographic search systems (sheet 1). From these results we represented the genotype-phenotype association networks to compare easily each p-value phenotype obtained (sheet 2). It should be noted that p-values of clinical phenotypes could be only obtained from one of the two databases explored through DAVID (GAP DISEASE database), and so the genotype-phenotype association network is sparser than the network of the manuscript (section A in Figs. 5, 6, 7). Yet, it is demonstrated that the workflow results are statistically significant and are as valid as or even better than systematic or exhaustive reviews. Then, we created three Boolean tables (in sheets 3, 4, 5) comparing each phenotype obtained from each search; these tables were then converted to binary matrices and clustering multivariate statistical analyses and bootstrap validations were carried out. This approach demonstrated that the results provided in the manuscript, obtained from DAVID (DAVID_m) and systematic and exhaustive reviews, clustered together in a robust and significant way (sheets 3, 4, 5). Hence, this workflow builds as productive results as a non-automatic research but in a quicker way allowing the extraction of information which a priori might not seem relevant when the starting point is a very large group of genes in disease. Moreover, the results obtained using just significant FDR corrected p-values also cluster in particular branches
Genes (7): KCNH2, ANK3, SCN5A, SCN4A, SCN2A, SCN1A, SCN9A

Column: 12859_2019_3162_MOESM4_ESM.docx-0-ID; 12859_2019_3162_MOESM4_ESM.docx-1-ID; 12859_2019_3162_MOESM4_ESM.docx-1-ENSEMBL_GENE_ID; 12859_2019_3162_MOESM4_ESM.docx-2-ID; 12859_2019_3162_MOESM4_ESM.docx-3-ID; and 7 more
Caption: tool (Fig. 1. Stage 3). All the functional annotation results are detailed in section **4**  Additional file 4. Functional annotation results obtained through Stage 3 of the workflow. Section 1 refers to all the raw functional annotation results of the most relevant genes in channelopathies directly extracted from the last stage of the workflow (DAVID search). Section 2 refers to the extraction of the diseases from this source of information. The diseases then were classified by their lower-level categories according to the “MeSH” criterion described in methods. Some evidences could not be classified due to lack of enough information. These categories will allow the visual representation of genotype-phenotype associations obtained through DAVID search
Genes (9): SCN9A, ANK3, KCNQ2, SCN2A, SCN1A, KCNH2, SCN4A, SCN5A, SCN4B

Column: 12859_2019_3162_MOESM4_ESM.docx-4-ID
Genes (6): ANK3, SCN1A, KCNH2, SCN2A, SCN4B, SCN4A

Column: 12859_2019_3162_MOESM8_ESM.docx-0-GENE
Caption: functional annotation of the most relevant genes with further information, detailed in Additional file **8**  Additional file 8. Further functional annotation results after the exhaustive review of the most relevant genes in channelopathies. Summary of the localization, distribution and functions of the genes after the exhaustive review, as well as a summary of further information found in this review. CNS: Central Nervous System; PNS: Peripheral Nervous System; DRG: dorsal root ganglion
Genes (7): SCN9A, KCNH2, SCN2A, SCN5A, ANK3, SCN1A, KCNQ2
